Paper: PMC9556651
Gene lists read by software from the paper's tables and supplementary files (Rummagene). Names were converted to human gene symbols, whatever the organism studied; row order is not kept.

Column: Table_1.docx-0-Up-regulated_genes
Caption: Click here for additional data file
Genes (39): ABCA13, ADH7, AKR1B10, ALDH3A1, APOBEC3A, APOBEC3B, CAPNS2, CX3CL1, CYP2S1, CYP4X1, DAPL1, DMRT2, DSC3, EGFL6, EYA2, FAT2, FOXN1, GABRP, GBP6, KBTBD12, KLF4, KRT13, KRT15, KRT5, NDRG4, P2RY1, PAX9, PIR, PMAIP1, PRSS12, SERPINB13, SOX2, SUSD4, SYCP2, SYNGR3, TMPRSS4, TNFSF10, TRIM59, ZFR2
